Source: Rummagene, which extracts columns of genes from supplementary tables. Genes are given as human symbols even where the study used another organism, and not in the table's order.

Genes (10): BRMS1, CD82, ITGA5, KISS1, MMP1, MMP13, MMP14, MMP2, MMP9, RRM1
Column: 1756-9966-30-75.nxml--Gene_name
Caption: To examine the downstream targets of Nm**2**  Effects of alcohol and Nm23 overexpression on extracellular matrix and adhesion proteins expressionVCANCOL8A1CTGFCTNNA1CTNNB1CTNND1CTNND2ITGA1ITGA2ITGA4ITGA5ITGA6ITGA7ITGALITGAVITGB1ITGB2ITGB3ITGB4ITGB5KAL1LAMA1MMP1MMP10MMP13MMP16MMP2NCAM1PECAM1SELESELLSELPSGCESPG7CLEC3BTNCVCAM1

Genes (37): ANOS1, CCN2, CLEC3B, COL8A1, CTNNA1, CTNNB1, CTNND1, CTNND2, ITGA1, ITGA2, ITGA4, ITGA5, ITGA6, ITGA7, ITGAL, ITGAV, ITGB1, ITGB2, ITGB3, ITGB4, ITGB5, LAMA1, MMP1, MMP10, MMP13, MMP16, MMP2, NCAM1, PECAM1, SELE, SELL, SELP, SGCE, SPG7, TNC, VCAM1, VCAN
Column: 1756-9966-30-75.nxml--Gene_Name

Paper: PMC3170226
